Gene lists read by software from the paper's tables and supplementary files (Rummagene). Names were converted to human gene symbols, whatever the organism studied; row order is not kept.

Genes (911): A2M, AANAT, ABRAXAS1, ACAN, ACAP3, ACE2, ACHE, ACKR1, ACR, ADAM17, ADAM19, ADAM2, ADAM23, ADAM28, ADAM9, ADAMTS1, ADAMTS13, ADAMTS4, ADAMTS5, ADCY6, ADI1, AFP, AGR3, AGT, AHSG, AK1, AKR7A2, AKR7A3, ALB, ALDOA, AMBP, AMOT, AMY1A, ANGPTL3, ANKS1B, ANOS1, ANTXR2, ANXA2, ANXA5, ANXA6, APBA2, APBA3, APBB1, APBB2, APBB3, APCS, API5, APLP2, APOA1, APOA2, APOA4, APOB, APOC1, APOD, APOE, APOF, APOH, APOL1, APP, ARL6, ARL6IP1, ARL6IP4, ARL6IP5, ARL6IP6, ARSA, ART1, ASGR1, ASGR2, ATL2, ATP5F1B, ATPAF1, ATPAF2, ATXN7L2, AUP1, AZGP1, BAAT, BACE1, BACE2, BCAM, BCAN, BCHE, BDNF, BGLAP, BGN, BMP1, BMP3, BPI, BRI3, C1QA, C1QB, C1QC, C1R, C1RL, C1S, C2, C3, C3AR1, C4A, C4B, C4BPA, C4BPB, C5, C5AR2, C6, C7, C8A, C8B, C8G, C9, CALB1, CALB2, CALR, CALU, CAMP, CANX, CAPN1, CAPN2, CAPNS2, CCK, CCKAR, CCKBR, CCL1, CCL11, CCL13, CCL14, CCL15, CCL16, CCL17, CCL19, CCL2, CCL20, CCL21, CCL22, CCL23, CCL24, CCL25, CCL26, CCL27, CCL28, CCL3, CCL3L1, CCL3L3, CCL4, CCL5, CCL7, CCL8, CCN1, CCN2, CCN4, CCN5, CCR1, CCR10, CCR2, CCR3, CCR4, CCR5, CCR6, CCR7, CCR8, CCR9, CD14, CD151, CD1D, CD209, CD36, CD4, CD40LG, CD44, CD46, CD47, CD55, CD5L, CD63, CD7, CD74, CD81, CD82, CD9, CD93, CDCP1, CEL, CELA1, CELSR1, CEP57, CERS2, CFB, CFD, CFH, CFHR1, CFHR3, CFHR4, CFHR5, CFI, CFP, CHAD, CHGA, CHRD, CHRNA1, CHRNA7, CHRND, CHRNE, CHRNG, CINP, CKAP4, CLDN11, CLEC3B, CLEC4M, CLGN, CLSTN3, CLU, CMKLR1, CMKLR2, CMPK1, CNMD, CNTN1, CNTN2, COL10A1, COL13A1, COL14A1, COL18A1, COL1A1, COL1A2, COL23A1, COL25A1, COL2A1, COL3A1, COL4A1, COL4A2, COL4A3, COL4A4, COL4A5, COL4A6, COL5A1, COL5A2, COL5A3, COL6A1, COL6A3, COL7A1, COL9A1, COL9A3, COLQ, COMP, CORO1A, COX4I1, COX5A, CP, CPAMD8, CPB2, CPN1, CPN2, CR1, CR2, CRP, CSF3, CST3, CST5, CST7, CSTA, CSTB, CTNNBL1, CTRB1, CTRC, CTRL, CTSB, CTSC, CTSD, CTSE, CTSF, CTSG, CTSH, CTSK, CTSL, CTSS, CUBN, CXCL1, CXCL10, CXCL11, CXCL12, CXCL13, CXCL5, CXCL8, CXCL9, CXCR3, CXCR5, DAB1, DAB2IP, DAG1, DCN, DDR2, DEFA1, DEFA3, DEFA5, DEFB103A, DERL2, DERL3, DHDDS, DHFR, DMBT1, DMP1, DNAJC1, DNAJC10, DOK7, DPP4, DPP6, DPT, ECE1, ECHS1, ECM1, EDEM1, EDIL3, ELANE, ELN, EMCN, ENGASE, ENO1, ENPEP, ENTPD1, ERI3, ERO1A, ERO1B, ERP27, ERP29, ERP44, ESM1, EZR, F10, F11, F12, F13A1, F13B, F2, F2R, F2RL1, F2RL2, F2RL3, F3, F5, F7, F8, F9, FABP5, FANCB, FAP, FBLN1, FBLN2, FBN1, FBN2, FBXL2, FBXO2, FCER2, FCGR3B, FCN1, FCN2, FDFT1, FGA, FGB, FGF2, FGF7, FGFBP1, FGFRL1, FGG, FHL2, FIBP, FKBP10, FN1, FPR2, FURIN, FUT4, GAD2, GAL3ST1, GALNT10, GALNT12, GALNT14, GALNT4, GALNT6, GAS2, GAST, GBA1, GC, GCG, GCK, GCKR, GGCX, GGT7, GGTLC1, GLG1, GLP1R, GLP2R, GM2A, GNRH1, GNRHR, GP1BA, GP1BB, GP5, GP9, GPC1, GPC4, GPD2, GPLD1, GPT, GRP, GRPR, GTPBP1, GULP1, GYPB, GYPC, H1-2, H2BC11, HABP2, HADHB, HAGH, HAPLN1, HBEGF, HEXA, HEXB, HFE, HGF, HGFAC, HK3, HLA-DMA, HLA-DMB, HLA-DOA, HLA-DOB, HLA-DPA1, HLA-DPB1, HLA-DQA2, HLA-DQB1, HLA-DRA, HMBS, HP, HPGDS, HPN, HPR, HPS5, HRG, HSD17B10, HSP90B1, HSPA5, HSPG2, HTN3, HTR3A, HTRA1, ICAM1, ICAM2, ICAM3, ICAM4, ICAM5, IDE, IFITM1, IFNG, IFNGR2, IFT38, IGF1, IGF2, IGFALS, IGFBP1, IGFBP2, IGFBP3, IGFBP4, IGFBP5, IGFBP6, IGFBP7, IGLL1, IGSF8, IL32, IMPA1, INO80B, INPP5K, INS, ITGA1, ITGA10, ITGA11, ITGA2, ITGA2B, ITGA3, ITGA4, ITGA5, ITGA6, ITGA7, ITGA8, ITGA9, ITGAD, ITGAL, ITGAM, ITGAV, ITGAX, ITGB1, ITGB1BP1, ITGB2, ITGB3, ITGB5, ITGB6, ITGB7, ITGB8, ITIH3, ITIH4, ITLN1, ITM2B, ITM2C, JAM2, JAM3, JCHAIN, KISS1, KISS1R, KLK1, KLK13, KLK2, KLK3, KLK4, KLK5, KLK6, KLKB1, KNG1, KPNA4, KRIT1, KRT1, L1CAM, LACRT, LAMA1, LAMA2, LAMA3, LAMA5, LAMB1, LAMB3, LAMC1, LAMC2, LBP, LCAT, LCN1, LCN2, LCT, LDLR, LDLRAP1, LEP, LGALS1, LGALS3, LGALS3BP, LGALS8, LGTN, LIM2, LIPC, LMAN1, LMBR1L, LNX2, LOX, LOXL1, LOXL4, LPA, LRG1, LRP1, LRP10, LRP1B, LRP2, LRP8, LRPAP1, LSAMP, LTBP1, LTBP3, LTF, LUM, LYPD3, LYPLA1, LYZ, MADCAM1, MAEA, MAG, MARCHF4, MAS1, MASP1, MASP2, MATN1, MATN2, MATN3, MATN4, MBL2, MBTPS1, MCFD2, MELTF, MEP1A, MEP1B, MFAP2, MFAP4, MFAP5, MGST3, MIA, MMP1, MMP10, MMP11, MMP12, MMP13, MMP14, MMP15, MMP16, MMP17, MMP19, MMP2, MMP20, MMP24, MMP25, MMP26, MMP3, MMP7, MMP8, MMP9, MMRN1, MOG, MPHOSPH8, MPO, MSLN, MSN, MST1, MT-ND1, MTTP, MUC13, MUC16, MUC2, MUC7, MUSK, MYO18A, MYOC, NAXE, NCAM1, NCAM2, NCAN, NECAB3, NF1, NGF, NID1, NID2, NISCH, NLN, NPC2, NPNT, NR6A1, NRP1, NRP2, NRSN1, NT5E, NTS, NTSR2, NUMB, OLFM3, OLFM4, OPCML, OPTC, ORM1, OSGEP, OSM, P2RY2, P4HA2, P4HA3, P4HB, PCDH18, PCDHA6, PCMT1, PCOLCE, PCSK4, PCSK9, PDAP1, PDE1A, PDGFA, PDGFB, PDIA2, PDIA3, PDIA4, PDIK1L, PDILT, PF4, PGF, PHKG1, PHKG2, PI3, PI4K2A, PI4KA, PIP, PKLR, PLA1A, PLA2G10, PLA2G1B, PLA2G2A, PLA2R1, PLAA, PLAAT4, PLAT, PLAU, PLAUR, PLG, PLP1, PLTP, PLXDC1, PODXL, PODXL2, PON1, PPIC, PRAF2, PRB4, PRCP, PRELP, PREP, PRF1, PRIMA1, PRND, PRNP, PROC, PROCR, PROS1, PROZ, PRPF40B, PRSS1, PRSS2, PRSS3, PRTN3, PSAP, PTGFRN, PTX3, PZP, RANBP9, RAPSN, RBP4, RECK, REG1A, REG3A, RELN, RFLNA, RHAG, RNF128, RNF32, RPE65, RPS19, RPS19BP1, RPS21, RPSA, S100A7, SAA1, SAA2, SAA4, SCARB1, SCARB2, SCARF1, SCARF2, SCG3, SCGB1A1, SCN3A, SCT, SCYL3, SDC1, SDC2, SEC61A1, SEC61A2, SEC61B, SEC62, SEC63, SECTM1, SELE, SELL, SELP, SELPLG, SEMA3A, SEMA3B, SEMA3C, SEMA3F, SEMG1, SEMG2, SERP1, SERPINA1, SERPINA10, SERPINA3, SERPINA4, SERPINA5, SERPINB1, SERPINB12, SERPINB13, SERPINB3, SERPINB4, SERPINB6, SERPINB8, SERPINC1, SERPIND1, SERPINE1, SERPINE2, SERPINF1, SERPINF2, SERPING1, SERPINI1, SFTPA1, SFTPA2, SFTPB, SFTPD, SH3BGR, SHPRH, SIGLEC1, SIGLEC6, SIL1, SLC12A3, SLC1A1, SLC22A1, SLC2A1, SLC35G2, SLC3A1, SLC3A2, SLC7A10, SLC7A11, SLC7A5, SLC7A7, SLC7A8, SLPI, SNX17, SORCS1, SORCS3, SORL1, SORT1, SPARC, SPARCL1, SPC25, SPINK1, SPINK5, SPINT1, SPINT2, SPN, SPOCK1, SPOCK3, SPON1, SPP1, SRGN, SRPX2, ST13, ST14, ST8SIA2, ST8SIA3, ST8SIA4, SURF2, SV2A, SWAP70, SYNJ2BP, TBX4, TENT5A, TF, TFPI, TFPI2, TFR2, TFRC, TG, TGFB1, TGFBI, TGM1, TGM2, THBD, THBS1, THBS2, THBS3, THY1, TIMP1, TIMP2, TIMP3, TIMP4, TKT, TLCD3A, TLL1, TLN1, TM2D1, TMEM132A, TMEM43, TMEM8B, TMPRSS15, TMPRSS6, TNC, TNF, TNFAIP6, TNFRSF11B, TNFSF11, TNR, TNS1, TNS2, TNXB, TPST1, TPST2, TRAPPC4, TRHDE, TRPV5, TSPAN3, TSPAN4, TST, TWSG1, UFSP2, UIMC1, UMOD, USH2A, VAC14, VCAM1, VCAN, VEGFA, VEGFB, VLDLR, VNN2, VPREB1, VPREB3, VSIG4, VTN, VWA1, VWF, XCL1, XCL2, XCR1, YARS1, ZC3H7A, ZFTRAF1, ZNG1B, ZP2, ZP3, ZP4, ZPBP
Column: pone.0078919.s003.xlsx-modules_1_dataset-Unnamed_40

Genes (1243): A2M, AANAT, ABRAXAS1, ACAN, ACAP1, ACAP3, ACE2, ACHE, ACKR1, ACP3, ACR, ACTG2, ADAM17, ADAM19, ADAM2, ADAM23, ADAM28, ADAM9, ADAMTS1, ADAMTS13, ADAMTS4, ADAMTS5, ADCY6, ADI1, ADM, AFP, AGA, AGR3, AGRP, AGT, AHSG, AHSP, AK1, AK2, AKR7A2, AKR7A3, ALB, ALDOA, ALPG, ALPP, AMBP, AMOT, AMY1A, ANGPTL3, ANKS1B, ANOS1, ANTXR2, ANXA2, ANXA5, ANXA6, APBA2, APBA3, APBB1, APBB2, APBB3, APCS, API5, APLP2, APOA1, APOA2, APOA4, APOB, APOBEC3C, APOC1, APOD, APOE, APOF, APOH, APOL1, APP, ARL6, ARL6IP1, ARL6IP4, ARL6IP5, ARL6IP6, ARSA, ART1, ASCC1, ASCC3, ASGR1, ASGR2, ASIP, ATF7IP, ATL2, ATP5F1B, ATP6AP2, ATP6V0C, ATP7A, ATPAF1, ATPAF2, ATRNL1, ATXN7L2, AUP1, AZGP1, B2M, BAAT, BACE1, BACE2, BCAM, BCAN, BCAP29, BCAP31, BCHE, BDNF, BGLAP, BGN, BLMH, BMP1, BMP3, BPI, BRI3, BTBD10, C1QA, C1QB, C1QC, C1R, C1RL, C1S, C2, C3, C3AR1, C4A, C4B, C4BPA, C4BPB, C5, C5AR1, C5AR2, C6, C7, C8A, C8B, C8G, C9, CA6, CADPS2, CALB1, CALB2, CALML3, CALR, CALU, CAMP, CANX, CAPN1, CAPN2, CAPNS2, CCDC17, CCK, CCKAR, CCKBR, CCL1, CCL11, CCL13, CCL14, CCL15, CCL16, CCL17, CCL19, CCL2, CCL20, CCL21, CCL22, CCL23, CCL24, CCL25, CCL26, CCL27, CCL28, CCL3, CCL3L1, CCL3L3, CCL4, CCL5, CCL7, CCL8, CCN1, CCN2, CCN4, CCN5, CCR1, CCR10, CCR2, CCR3, CCR4, CCR5, CCR6, CCR7, CCR8, CCR9, CD14, CD151, CD177, CD1A, CD1B, CD1D, CD1E, CD209, CD300E, CD36, CD3D, CD3G, CD4, CD40LG, CD44, CD46, CD47, CD55, CD59, CD5L, CD63, CD7, CD74, CD81, CD82, CD8A, CD8B, CD9, CD93, CDCP1, CEL, CELA1, CELSR1, CEP192, CEP57, CERS2, CFB, CFD, CFH, CFHR1, CFHR3, CFHR4, CFHR5, CFI, CFP, CHAD, CHGA, CHRD, CHRNA1, CHRNA7, CHRNB1, CHRND, CHRNE, CHRNG, CINP, CKAP4, CLDN11, CLEC3B, CLEC4M, CLEC5A, CLGN, CLIC1, CLIC2, CLSTN3, CLU, CMA1, CMKLR1, CMKLR2, CMPK1, CNKSR3, CNMD, CNTN1, CNTN2, COL10A1, COL13A1, COL14A1, COL18A1, COL1A1, COL1A2, COL23A1, COL25A1, COL2A1, COL3A1, COL4A1, COL4A2, COL4A3, COL4A4, COL4A5, COL4A6, COL5A1, COL5A2, COL5A3, COL6A1, COL6A3, COL7A1, COL9A1, COL9A3, COLQ, COMP, CORO1A, COX4I1, COX5A, CP, CPAMD8, CPB2, CPE, CPM, CPN1, CPN2, CR1, CR2, CRP, CSF3, CST3, CST5, CST7, CSTA, CSTB, CTAG1B, CTNNBL1, CTRB1, CTRC, CTRL, CTSB, CTSC, CTSD, CTSE, CTSF, CTSG, CTSH, CTSK, CTSL, CTSS, CUBN, CXCL1, CXCL10, CXCL11, CXCL12, CXCL13, CXCL5, CXCL8, CXCL9, CXCR3, CXCR5, DAB1, DAB2IP, DAG1, DCAF1, DCN, DDR2, DDX3Y, DDX4, DEFA1, DEFA3, DEFA5, DEFB103A, DERL1, DERL2, DERL3, DHDDS, DHFR, DLG5, DLL1, DLL4, DMBT1, DMP1, DNAJC1, DNAJC10, DOK7, DPH1, DPP4, DPP6, DPT, DPYS, DPYSL2, DPYSL3, DPYSL4, DPYSL5, DTX1, DTX3, EBNA1BP2, ECE1, ECHS1, ECM1, EDEM1, EDIL3, EDN1, EDN2, EDN3, ELANE, ELN, EMCN, ENGASE, ENO1, ENPEP, ENSA, ENTPD1, EPG5, ERI3, ERO1A, ERO1B, ERP27, ERP29, ERP44, ESM1, EVPL, EZR, F10, F11, F12, F13A1, F13B, F2, F2R, F2RL1, F2RL2, F2RL3, F3, F5, F7, F8, F9, FABP5, FANCB, FAP, FBLIM1, FBLN1, FBLN2, FBN1, FBN2, FBXL2, FBXO2, FCER2, FCGR3B, FCGRT, FCN1, FCN2, FDFT1, FDPS, FERMT2, FGA, FGB, FGF1, FGF10, FGF17, FGF18, FGF19, FGF2, FGF23, FGF3, FGF4, FGF5, FGF6, FGF7, FGF8, FGF9, FGFBP1, FGFR1, FGFR2, FGFR3, FGFR4, FGFRL1, FGG, FHL2, FIBP, FKBP10, FLG, FLNB, FLRT3, FMOD, FN1, FPR2, FTL, FURIN, FUT4, FYTTD1, FZD3, GAL3ST1, GALNT10, GALNT12, GALNT14, GALNT4, GALNT6, GAS2, GAST, GBA1, GC, GCG, GCGR, GCK, GCKR, GDNF, GFRA1, GFRA2, GGCX, GGT7, GGTLC1, GHRH, GHRHR, GHRL, GHSR, GIPC1, GIPC3, GLG1, GLP1R, GLP2R, GLRX2, GM2A, GNRH1, GNRHR, GP1BA, GP1BB, GP5, GP9, GPC1, GPC3, GPC4, GPD2, GPI, GPLD1, GPT, GRK3, GRP, GRPR, GTPBP1, GULP1, GYPB, GYPC, H1-2, H2BC11, HABP2, HACD2, HACL1, HADHB, HAGH, HAPLN1, HBA2, HBB, HBE1, HBEGF, HBZ, HDHD5, HEXA, HEXB, HFE, HGF, HGFAC, HJURP, HK3, HLA-A, HLA-B, HLA-C, HLA-DMA, HLA-DMB, HLA-DOA, HLA-DOB, HLA-DPA1, HLA-DPB1, HLA-DQA2, HLA-DQB1, HLA-DRA, HLA-DRB1, HLA-DRB3, HLA-DRB4, HLA-DRB5, HLA-E, HLA-F, HLA-G, HMBS, HP, HPGDS, HPN, HPR, HPS5, HPS6, HRG, HSD17B10, HSP90B1, HSPA5, HSPA9, HSPD1, HSPG2, HTN3, HTR3A, HTRA1, IAPP, ICAM1, ICAM2, ICAM3, ICAM4, ICAM5, IDE, IFITM1, IFNG, IFNGR2, IFT38, IGDCC3, IGF1, IGF2, IGFALS, IGFBP1, IGFBP2, IGFBP3, IGFBP4, IGFBP5, IGFBP6, IGFBP7, IGLL1, IGSF5, IGSF8, IL17RD, IL32, IMPA1, INO80B, INPP4A, INPP5K, INS, ITGA1, ITGA10, ITGA11, ITGA2, ITGA2B, ITGA3, ITGA4, ITGA5, ITGA6, ITGA7, ITGA8, ITGA9, ITGAD, ITGAE, ITGAL, ITGAM, ITGAV, ITGAX, ITGB1, ITGB1BP1, ITGB2, ITGB3, ITGB5, ITGB6, ITGB7, ITGB8, ITIH3, ITIH4, ITLN1, ITM2B, ITM2C, IVL, JAG1, JAG2, JAM2, JAM3, JCHAIN, JMJD7-PLA2G4B, KCTD15, KEL, KIF13A, KIR2DL1, KIR2DL2, KIR2DL4, KIR2DS1, KIR2DS2, KIR2DS4, KIR3DL1, KIR3DL2, KIR3DS1, KISS1, KISS1R, KLK1, KLK13, KLK2, KLK3, KLK4, KLK5, KLK6, KLKB1, KLRC1, KLRC2, KLRC3, KLRD1, KNG1, KPNA4, KRIT1, KRT1, L1CAM, LACRT, LAMA1, LAMA2, LAMA3, LAMA5, LAMB1, LAMB3, LAMC1, LAMC2, LBP, LCAT, LCN1, LCN2, LCT, LDLR, LDLRAP1, LEP, LFNG, LGALS1, LGALS3, LGALS3BP, LGALS8, LGTN, LILRB1, LILRB2, LIM2, LIPC, LMAN1, LMBR1L, LNX2, LOX, LOXL1, LOXL4, LPA, LRG1, LRP1, LRP10, LRP1B, LRP2, LRP8, LRPAP1, LSAMP, LTBP1, LTBP3, LTF, LUM, LYPD3, LYPLA1, LYZ, MAD2L2, MADCAM1, MAEA, MAG, MAGEA1, MAGEA4, MAGI1, MAML1, MAML2, MAML3, MARCHF4, MAS1, MASP1, MASP2, MATN1, MATN2, MATN3, MATN4, MBL2, MBTPS1, MC1R, MC2R, MC3R, MC4R, MC5R, MCFD2, MCHR1, MCHR2, MELTF, MEP1A, MEP1B, MFAP2, MFAP4, MFAP5, MFNG, MGST3, MIA, MIEF1, MLN, MLNR, MME, MMP1, MMP10, MMP11, MMP12, MMP13, MMP14, MMP15, MMP16, MMP17, MMP19, MMP2, MMP20, MMP24, MMP25, MMP26, MMP3, MMP7, MMP8, MMP9, MMRN1, MOG, MORC4, MPDU1, MPHOSPH8, MPO, MRI1, MSLN, MSN, MST1, MT-ND1, MT1F, MT1G, MT1H, MT2A, MTTP, MUC13, MUC16, MUC2, MUC7, MUSK, MYO10, MYO18A, MYOC, NAXE, NCAM1, NCAM2, NCAN, NCR2, NCR3, NDUFS7, NECAB3, NET1, NF1, NF2, NGF, NID1, NID2, NISCH, NLN, NMRK2, NOS1AP, NOTCH1, NOTCH2, NOTCH3, NOTCH4, NPC2, NPFF, NPFFR1, NPFFR2, NPNT, NPY, NPY1R, NPY2R, NPY5R, NR6A1, NRDC, NRP1, NRP2, NRSN1, NRTN, NT5E, NTS, NTSR1, NTSR2, NUMB, NUMBL, OGA, OLFM3, OLFM4, OPCML, OPTC, ORM1, OSGEP, OSM, OXT, P2RY2, P4HA2, P4HA3, P4HB, PAK4, PALLD, PAPPA, PAPPA2, PARP14, PCDH1, PCDH18, PCDHA6, PCMT1, PCOLCE, PCSK1, PCSK1N, PCSK2, PCSK4, PCSK5, PCSK6, PCSK9, PDAP1, PDE1A, PDGFA, PDGFB, PDIA2, PDIA3, PDIA4, PDIK1L, PDILT, PDXDC1, PDYN, PDZD2, PF4, PGF, PHEX, PHKG1, PHKG2, PI3, PI4K2A, PI4KA, PIGR, PIP, PIWIL2, PKLR, PLA1A, PLA2G10, PLA2G1B, PLA2G2A, PLA2R1, PLAA, PLAAT4, PLAT, PLAU, PLAUR, PLCD3, PLG, PLP1, PLP2, PLTP, PLXDC1, PMCH, PODXL, PODXL2, POFUT1, POLK, POMC, PON1, PPIC, PPY, PRAF2, PRB4, PRCP, PRELP, PREP, PRF1, PRIMA1, PRND, PRNP, PROC, PROCR, PROS1, PROZ, PRPF40B, PRPF8, PRSS1, PRSS2, PRSS3, PRSS8, PRTN3, PSAP, PSG3, PSMB8, PSORS1C2, PTGDS, PTGER1, PTGER2, PTGER3, PTGES, PTGES2, PTGFR, PTGFRN, PTX3, PUM3, PYCR2, PYY, PZP, QRICH1, RANBP9, RAPSN, RBP3, RBP4, RECK, REG1A, REG3A, RELN, REN, RENBP, REV1, REV3L, RFLNA, RHAG, RMND5B, RNF128, RNF32, ROBO1, ROBO2, RPE65, RPL29, RPL6, RPS19, RPS19BP1, RPS2, RPS21, RPS6KA2, RPSA, S100A10, S100A7, SAA1, SAA2, SAA4, SCARB1, SCARB2, SCARF1, SCARF2, SCG3, SCG5, SCGB1A1, SCHIP1, SCN3A, SCT, SCYL3, SDC1, SDC2, SEC61A1, SEC61A2, SEC61B, SEC62, SEC63, SECTM1, SELE, SELL, SELP, SELPLG, SEMA3A, SEMA3B, SEMA3C, SEMA3F, SEMA4B, SEMA4F, SEMG1, SEMG2, SERP1, SERPINA1, SERPINA10, SERPINA3, SERPINA4, SERPINA5, SERPINB1, SERPINB12, SERPINB13, SERPINB2, SERPINB3, SERPINB4, SERPINB6, SERPINB8, SERPINC1, SERPIND1, SERPINE1, SERPINE2, SERPINF1, SERPINF2, SERPING1, SERPINI1, SFTPA1, SFTPA2, SFTPB, SFTPD, SGSM3, SH3BGR, SHBG, SHPRH, SIGLEC1, SIGLEC14, SIGLEC6, SIL1, SIRPB1, SKIL, SLC12A3, SLC12A4, SLC1A1, SLC22A1, SLC2A1, SLC35G2, SLC37A1, SLC3A1, SLC3A2, SLC6A4, SLC6A8, SLC7A10, SLC7A11, SLC7A5, SLC7A7, SLC7A8, SLIT1, SLIT2, SLIT3, SLPI, SNX17, SORCS1, SORCS3, SORD, SORL1, SORT1, SPARC, SPARCL1, SPC25, SPINK1, SPINK5, SPINK7, SPINT1, SPINT2, SPN, SPOCK1, SPOCK3, SPON1, SPP1, SPRR2A, SPRR3, SRGAP2, SRGN, SRPX2, ST13, ST14, ST3GAL4, ST8SIA2, ST8SIA3, ST8SIA4, STBD1, STT3A, SURF2, SUSD1, SV2A, SWAP70, SYN2, SYN3, SYNE1, SYNPO, TAP1, TAP2, TAPBP, TBX4, TEKT4, TENT5A, TF, TFPI, TFPI2, TFR2, TFRC, TG, TGFB1, TGFB2, TGFBI, TGM1, TGM2, THBD, THBS1, THBS2, THBS3, THY1, TIMP1, TIMP2, TIMP3, TIMP4, TKT, TLCD3A, TLL1, TLN1, TM2D1, TMEM132A, TMEM43, TMEM8B, TMPRSS15, TMPRSS6, TNC, TNF, TNFAIP6, TNFRSF11B, TNFSF11, TNR, TNS1, TNS2, TNXB, TPBG, TPST1, TPST2, TRA, TRAPPC2, TRAPPC4, TRB, TRD, TREM1, TREM2, TRG, TRHDE, TRIM31, TRIM69, TRPV5, TRPV6, TSKU, TSPAN3, TSPAN4, TSPAN7, TST, TTC3, TWSG1, TXNDC17, TXNRD1, TYR, TYROBP, TYRP1, UFSP2, UIMC1, UMOD, UQCRB, USH2A, USP25, VAC14, VASN, VCAM1, VCAN, VEGFA, VEGFB, VLDLR, VNN2, VPREB1, VPREB3, VSIG4, VTN, VWA1, VWF, WDR12, WNT7B, XCL1, XCL2, XCR1, XK, YARS1, YLPM1, ZBTB3, ZBTB6, ZC3H12A, ZC3H7A, ZFTRAF1, ZMYM5, ZMYND19, ZNF106, ZNF518A, ZNG1B, ZP2, ZP3, ZP4, ZPBP
Column: pone.0078919.s003.xlsx-modules_1_dataset-Unnamed_41

Genes (1065): A2M, AANAT, ABRAXAS1, ACAN, ACAP3, ACE2, ACHE, ACKR1, ACP3, ACR, ACTG2, ADAM17, ADAM19, ADAM2, ADAM23, ADAM28, ADAM9, ADAMTS1, ADAMTS13, ADAMTS4, ADAMTS5, ADCY6, ADI1, AFP, AGA, AGR3, AGT, AHSG, AK1, AK2, AKR7A2, AKR7A3, ALB, ALPG, ALPP, AMBP, AMOT, AMY1A, ANGPTL3, ANKS1B, ANOS1, ANTXR2, ANXA5, ANXA6, APBA2, APBA3, APBB1, APBB2, APBB3, APCS, API5, APLP2, APOA1, APOA2, APOA4, APOB, APOBEC3C, APOC1, APOE, APOF, APOH, APOL1, APP, ARL6, ARL6IP1, ARL6IP4, ARL6IP5, ARL6IP6, ARSA, ART1, ASGR1, ASGR2, ATL2, ATP5F1B, ATP6AP2, ATP6V0C, ATPAF1, ATPAF2, ATXN7L2, AUP1, AZGP1, B2M, BAAT, BACE1, BACE2, BCAM, BCAN, BCAP29, BCAP31, BCHE, BDNF, BGLAP, BGN, BMP1, BMP3, BPI, BRI3, C1QA, C1QB, C1QC, C1R, C1RL, C1S, C2, C3, C3AR1, C4A, C4B, C4BPA, C4BPB, C5, C5AR1, C5AR2, C6, C7, C8A, C8B, C8G, C9, CA6, CALB1, CALB2, CALR, CALU, CAMP, CANX, CAPN1, CCDC17, CCK, CCKAR, CCKBR, CCL1, CCL11, CCL13, CCL14, CCL15, CCL16, CCL17, CCL19, CCL2, CCL20, CCL21, CCL22, CCL23, CCL24, CCL25, CCL26, CCL27, CCL28, CCL3, CCL3L1, CCL3L3, CCL4, CCL5, CCL7, CCL8, CCN1, CCN2, CCN4, CCN5, CCR1, CCR10, CCR2, CCR3, CCR4, CCR5, CCR7, CCR8, CCR9, CD14, CD151, CD177, CD1A, CD1B, CD1D, CD1E, CD209, CD36, CD3D, CD3G, CD4, CD40LG, CD44, CD46, CD47, CD55, CD5L, CD63, CD7, CD74, CD81, CD82, CD8A, CD8B, CD9, CD93, CDCP1, CEL, CELA1, CELSR1, CEP192, CEP57, CERS2, CFB, CFH, CFHR1, CFHR3, CFHR4, CFHR5, CFI, CFP, CHAD, CHGA, CHRD, CHRNA7, CHRNB1, CINP, CKAP4, CLDN11, CLEC3B, CLEC4M, CLGN, CLSTN3, CLU, CMA1, CMKLR1, CMKLR2, CMPK1, CNKSR3, CNMD, CNTN1, CNTN2, COL10A1, COL13A1, COL14A1, COL18A1, COL1A1, COL1A2, COL23A1, COL25A1, COL2A1, COL3A1, COL4A1, COL4A2, COL4A3, COL4A4, COL4A5, COL4A6, COL5A1, COL5A2, COL5A3, COL6A1, COL6A3, COL7A1, COL9A1, COL9A3, COLQ, COMP, CORO1A, CP, CPAMD8, CPB2, CPE, CPN1, CPN2, CR1, CR2, CRP, CSF3, CST3, CST5, CST7, CSTA, CSTB, CTAG1B, CTRB1, CTRC, CTRL, CTSB, CTSC, CTSD, CTSE, CTSF, CTSG, CTSH, CTSK, CTSL, CTSS, CUBN, CXCL1, CXCL10, CXCL11, CXCL12, CXCL13, CXCL5, CXCL8, CXCL9, CXCR3, CXCR5, DAB1, DAB2IP, DAG1, DCN, DDR2, DDX3Y, DEFA1, DEFA3, DEFA5, DERL1, DERL2, DERL3, DHDDS, DHFR, DLL1, DLL4, DMBT1, DMP1, DNAJC1, DNAJC10, DOK7, DPP4, DPP6, DPT, DPYS, DPYSL2, DPYSL3, DPYSL4, DPYSL5, DTX1, EBNA1BP2, ECE1, ECHS1, ECM1, EDEM1, EDIL3, ELANE, ELN, EMCN, ENGASE, ENO1, ENPEP, ENTPD1, ERI3, ERO1A, ERO1B, ERP27, ERP29, ERP44, ESM1, F10, F11, F12, F13A1, F13B, F2, F2R, F2RL1, F2RL2, F2RL3, F3, F5, F7, F8, F9, FABP5, FANCB, FAP, FBLN1, FBLN2, FBN1, FBN2, FBXL2, FBXO2, FCER2, FCGR3B, FCGRT, FCN1, FCN2, FDFT1, FDPS, FGA, FGB, FGF1, FGF17, FGF18, FGF19, FGF2, FGF23, FGF3, FGF4, FGF5, FGF6, FGF7, FGF8, FGF9, FGFBP1, FGFR1, FGFR2, FGFR3, FGFR4, FGFRL1, FGG, FHL2, FIBP, FKBP10, FLG, FLRT3, FN1, FPR2, FURIN, FUT4, FYTTD1, GAL3ST1, GALNT10, GALNT12, GALNT14, GALNT4, GALNT6, GAST, GBA1, GC, GCG, GCGR, GCK, GCKR, GDNF, GFRA1, GFRA2, GGCX, GGT7, GGTLC1, GHRH, GHRHR, GHRL, GHSR, GLG1, GLP1R, GLP2R, GM2A, GNRH1, GNRHR, GP1BA, GP1BB, GP5, GP9, GPC1, GPC4, GPI, GPLD1, GPT, GRP, GRPR, GTPBP1, GULP1, GYPB, GYPC, H1-2, H2BC11, HABP2, HACD2, HADHB, HAGH, HAPLN1, HBB, HBEGF, HBZ, HDHD5, HEXA, HEXB, HFE, HGF, HGFAC, HK3, HLA-A, HLA-B, HLA-C, HLA-DMA, HLA-DMB, HLA-DOA, HLA-DOB, HLA-DPA1, HLA-DPB1, HLA-DQA2, HLA-DQB1, HLA-DRA, HLA-DRB1, HLA-DRB4, HLA-DRB5, HLA-E, HLA-F, HLA-G, HMBS, HP, HPGDS, HPN, HPR, HPS5, HRG, HSD17B10, HSP90B1, HSPA5, HSPA9, HSPD1, HSPG2, HTN3, HTR3A, IAPP, ICAM1, ICAM2, ICAM3, ICAM4, ICAM5, IDE, IFITM1, IFNG, IFNGR2, IFT38, IGF1, IGF2, IGFALS, IGFBP1, IGFBP2, IGFBP3, IGFBP4, IGFBP5, IGFBP6, IGFBP7, IGLL1, IGSF5, IGSF8, IL32, IMPA1, INO80B, INPP5K, INS, ITGA1, ITGA10, ITGA11, ITGA2, ITGA2B, ITGA3, ITGA4, ITGA5, ITGA6, ITGA7, ITGA8, ITGA9, ITGAD, ITGAL, ITGAM, ITGAV, ITGAX, ITGB1, ITGB1BP1, ITGB2, ITGB3, ITGB5, ITGB6, ITGB7, ITGB8, ITIH3, ITIH4, ITLN1, ITM2B, ITM2C, JAG1, JAG2, JAM2, JAM3, JCHAIN, JMJD7-PLA2G4B, KIR2DL1, KIR2DL2, KIR2DL4, KIR2DS1, KIR2DS4, KIR3DL1, KIR3DL2, KISS1, KISS1R, KLK1, KLK13, KLK2, KLK3, KLK4, KLK5, KLK6, KLKB1, KLRC1, KLRC2, KLRD1, KNG1, KPNA4, KRIT1, KRT1, L1CAM, LACRT, LAMA1, LAMA2, LAMA3, LAMA5, LAMB1, LAMB3, LAMC1, LAMC2, LBP, LCAT, LCN1, LCN2, LCT, LDLR, LDLRAP1, LEP, LFNG, LGALS1, LGALS3, LGALS3BP, LGALS8, LGTN, LILRB1, LILRB2, LIM2, LIPC, LMAN1, LMBR1L, LNX2, LOX, LOXL1, LOXL4, LPA, LRG1, LRP1, LRP1B, LRP2, LRP8, LRPAP1, LSAMP, LTBP1, LTBP3, LTF, LUM, LYPD3, LYZ, MADCAM1, MAEA, MAG, MAGEA1, MAGEA4, MAGI1, MAML1, MAML2, MAML3, MARCHF4, MAS1, MASP1, MASP2, MATN1, MATN2, MATN3, MATN4, MBL2, MBTPS1, MCFD2, MCHR1, MCHR2, MELTF, MEP1A, MEP1B, MFAP2, MFAP4, MFAP5, MFNG, MGST3, MIA, MIEF1, MLN, MLNR, MMP1, MMP10, MMP11, MMP12, MMP13, MMP14, MMP15, MMP16, MMP17, MMP19, MMP2, MMP20, MMP24, MMP25, MMP26, MMP3, MMP7, MMP8, MMP9, MMRN1, MOG, MPDU1, MPHOSPH8, MPO, MSLN, MSN, MST1, MT-ND1, MT1F, MT1G, MT1H, MT2A, MTTP, MUC13, MUC16, MUC2, MUC7, MUSK, MYO18A, MYOC, NAXE, NCAM1, NCAM2, NCAN, NDUFS6, NDUFS7, NECAB3, NET1, NF1, NGF, NID1, NID2, NISCH, NLN, NOTCH1, NOTCH2, NOTCH3, NOTCH4, NPC2, NPFF, NPFFR1, NPFFR2, NPNT, NPY, NPY1R, NPY2R, NPY5R, NR6A1, NRP1, NRP2, NRSN1, NRTN, NT5E, NTS, NTSR1, NTSR2, NUMB, NUMBL, OGA, OLFM3, OLFM4, OPCML, OPTC, ORM1, OSGEP, OSM, OXT, P2RY2, P4HA2, P4HA3, P4HB, PAK4, PARP14, PCDH18, PCDHA6, PCMT1, PCOLCE, PCSK1, PCSK1N, PCSK2, PCSK4, PCSK5, PCSK6, PCSK9, PDAP1, PDE1A, PDGFA, PDGFB, PDIA2, PDIA3, PDIA4, PDIK1L, PDILT, PDXDC1, PF4, PGF, PHEX, PHKG1, PHKG2, PI3, PI4K2A, PI4KA, PIP, PKLR, PLA2G10, PLA2G1B, PLA2G2A, PLA2R1, PLAA, PLAAT4, PLAT, PLAU, PLAUR, PLG, PLP1, PLP2, PLTP, PLXDC1, PMCH, PODXL, PODXL2, POFUT1, PON1, PPIC, PPY, PRAF2, PRB4, PRCP, PRELP, PREP, PRF1, PRIMA1, PRND, PRNP, PROC, PROCR, PROS1, PROZ, PRPF40B, PRPF8, PRSS1, PRSS2, PRSS3, PRTN3, PSAP, PSMB8, PTGFRN, PTX3, PYY, PZP, RANBP9, RAPSN, RBP3, RBP4, RECK, REG1A, REG3A, RELN, REN, RENBP, RFLNA, RHAG, RNF128, RNF32, ROBO1, ROBO2, RPE65, RPS19, RPS19BP1, RPS2, RPS21, RPSA, S100A7, SAA1, SAA2, SAA4, SCARB1, SCARF1, SCARF2, SCG3, SCG5, SCGB1A1, SCN3A, SCT, SDC1, SDC2, SEC61A1, SEC61A2, SEC61B, SEC62, SEC63, SECTM1, SELE, SELL, SELP, SELPLG, SEMA3A, SEMA3B, SEMA3C, SEMA3F, SEMA4F, SEMG1, SEMG2, SERP1, SERPINA1, SERPINA10, SERPINA3, SERPINA4, SERPINA5, SERPINB1, SERPINB12, SERPINB13, SERPINB2, SERPINB3, SERPINB4, SERPINB6, SERPINB8, SERPINC1, SERPIND1, SERPINE1, SERPINE2, SERPINF1, SERPINF2, SERPING1, SERPINI1, SFTPA1, SFTPA2, SFTPB, SFTPD, SH3BGR, SHBG, SIGLEC1, SIGLEC6, SIL1, SLC12A3, SLC1A1, SLC22A1, SLC2A1, SLC35G2, SLC37A1, SLC3A1, SLC3A2, SLC7A10, SLC7A11, SLC7A5, SLC7A7, SLC7A8, SLIT1, SLIT2, SLIT3, SLPI, SNX17, SORCS1, SORCS3, SORD, SORT1, SPARC, SPARCL1, SPC25, SPINK1, SPINK5, SPINK7, SPINT1, SPINT2, SPN, SPOCK1, SPOCK3, SPON1, SPP1, SRGAP2, SRGN, SRPX2, ST13, ST14, ST3GAL4, ST8SIA2, ST8SIA3, ST8SIA4, SURF2, SV2A, SYNE1, SYNPO, TAP1, TAP2, TAPBP, TEKT4, TF, TFPI, TFPI2, TFR2, TFRC, TG, TGFB1, TGFBI, TGM1, TGM2, THBD, THBS1, THBS2, THBS3, THY1, TIMP1, TIMP2, TIMP3, TIMP4, TKT, TLCD3A, TLL1, TLN1, TM2D1, TMEM132A, TMEM43, TMPRSS15, TMPRSS6, TNC, TNF, TNFAIP6, TNFRSF11B, TNFSF11, TNR, TNS2, TNXB, TPST1, TPST2, TRA, TRAPPC4, TRB, TRD, TRG, TRHDE, TRIM31, TRPV5, TSPAN3, TSPAN4, TSPAN7, TST, TWSG1, TXNDC17, UFSP2, UIMC1, UMOD, UQCRB, USH2A, VAC14, VCAM1, VCAN, VEGFA, VEGFB, VLDLR, VNN2, VPREB1, VPREB3, VSIG4, VTN, VWA1, VWF, WDR12, XCL1, XCL2, XCR1, YARS1, ZC3H7A, ZFTRAF1, ZNG1B, ZP2, ZP3, ZP4, ZPBP
Column: pone.0078919.s003.xlsx-modules_1_dataset-Unnamed_42

Genes (34): CCNC, CDK8, DCK, DHRS7B, FOXJ3, MED11, MED12, MED13, MED13L, MED16, MED17, MED18, MED19, MED20, MED22, MED23, MED25, MED26, MED27, MED28, MED29, MED30, MED6, MED7, MED8, MED9, MOCS2, RPL9, THOC5, THOC7, UBALD1, USP47, USP49, WDTC1
Column: pone.0078919.s003.xlsx-modules_union_2_datasets-Unnamed_1

Genes (39): B3GALT4, CCNC, CDK8, DCK, DDX19B, DHRS7B, FOXJ3, MED11, MED12, MED13, MED13L, MED14, MED16, MED17, MED18, MED19, MED20, MED22, MED23, MED25, MED26, MED27, MED28, MED29, MED30, MED6, MED7, MED8, MED9, MOCS2, RPL9, RWDD2B, THOC5, THOC7, UACA, UBALD1, USP47, USP49, WDTC1
Column: pone.0078919.s003.xlsx-modules_union_2_datasets-Unnamed_2

Genes (45): CCNC, CDK2AP2, CDK8, DCK, DHRS7B, FH, FOXJ3, GLUD1, GOT2, MDH2, MED11, MED12, MED13, MED13L, MED14, MED16, MED17, MED18, MED19, MED20, MED22, MED23, MED25, MED26, MED27, MED28, MED29, MED30, MED6, MED7, MED8, MED9, MOCS2, NDUFS1, PC, RPL9, THOC5, THOC7, UACA, UBALD1, USP47, USP49, WARS1, WDTC1, ZDHHC6
Column: pone.0078919.s003.xlsx-modules_union_2_datasets-Unnamed_4; pone.0078919.s003.xlsx-modules_union_2_datasets-Unnamed_7

Genes (52): BOLL, CCNC, CDK2AP2, CDK8, DAZ1, DAZ3, DAZ4, DAZAP1, DAZL, DCK, DHRS7B, DZIP1, DZIP3, FH, FOXJ3, GLUD1, GOT2, MDH2, MED11, MED12, MED13, MED13L, MED16, MED17, MED18, MED19, MED20, MED22, MED23, MED25, MED26, MED27, MED28, MED29, MED30, MED6, MED7, MED8, MED9, MOCS2, NDUFS1, PC, PUM2, RPL9, THOC5, THOC7, UBALD1, USP47, USP49, WARS1, WDTC1, ZDHHC6
Column: pone.0078919.s003.xlsx-modules_union_2_datasets-Unnamed_5

Genes (57): CCNC, CDK2AP2, CDK8, CRYAA, CRYAB, CRYBA1, CRYBA2, CRYBA4, CRYBB1, CRYBB2, CRYBB3, CRYGC, CRYZ, CS, DCK, DHRS7B, FH, FOXJ3, GLUD1, GOT2, HSPB1, LALBA, MDH2, MED11, MED12, MED13, MED13L, MED14, MED16, MED17, MED18, MED19, MED20, MED22, MED23, MED25, MED26, MED27, MED28, MED29, MED30, MED4, MED6, MED7, MED8, MED9, NDUFS1, PC, THOC5, THOC7, TNFAIP8, UBALD1, USP47, USP49, WARS1, WDTC1, ZDHHC6
Column: pone.0078919.s003.xlsx-modules_union_2_datasets-Unnamed_6

Genes (60): ASB2, ASB8, CCNC, CDK2AP2, CDK8, DCK, DDX56, DHRS7B, DIO2, ELOA, ELOB, ELOC, FH, FOXJ3, GLUD1, GOT2, LRRC41, MDH2, MED11, MED12, MED13, MED13L, MED16, MED17, MED18, MED19, MED20, MED22, MED23, MED25, MED26, MED27, MED28, MED29, MED30, MED6, MED7, MED8, MED9, NDUFS1, PAFAH1B2, PC, REXO1, THOC5, THOC7, TIMM17A, TIMM17B, TIMM23, TIMM44, TIMM50, UBALD1, USP20, USP33, USP47, USP49, WARS1, WDTC1, ZDHHC6, ZFP36L1, ZYG11B
Column: pone.0078919.s003.xlsx-modules_union_2_datasets-Unnamed_8

Genes (9): BOLL, DAZ1, DAZ3, DAZ4, DAZAP1, DAZL, DZIP1, DZIP3, PUM2
Column: pone.0078919.s003.xlsx-modules_union_2_datasets-Unnamed_9; pone.0078919.s003.xlsx-modules_union_2_datasets-Unnamed_10; pone.0078919.s003.xlsx-modules_union_2_datasets-Unnamed_11; pone.0078919.s003.xlsx-modules_union_2_datasets-Unnamed_20; pone.0078919.s003.xlsx-modules_union_2_datasets-Unnamed_22; and 2 more

Genes (50): BOLL, CCNC, CDK2AP2, CDK8, DAZ1, DAZ3, DAZ4, DAZAP1, DAZL, DCK, DHRS7B, DZIP1, DZIP3, FH, FOXJ3, GLUD1, GOT2, MDH2, MED11, MED12, MED13, MED13L, MED16, MED17, MED18, MED19, MED20, MED22, MED23, MED25, MED26, MED27, MED28, MED29, MED30, MED6, MED7, MED8, MED9, NDUFS1, PC, PUM2, THOC5, THOC7, UBALD1, USP47, USP49, WARS1, WDTC1, ZDHHC6
Column: pone.0078919.s003.xlsx-modules_union_2_datasets-Unnamed_12

Genes (69): ABCB5, ANKRD12, ASPM, CARF, CCDC183, CCNG1, CCNG2, CDC45, CDC5L, CDC6, CDC7, CDKN2A, CDKN2AIP, CDT1, CRLS1, DBF4, DBF4B, ECT2, FYRD1, H2AC13, HAUS1, KCNA10, MCM10, MCM2, MCM3, MCM4, MCM5, MCM6, MCM7, MCM8, MELK, MT-CO2, MYT1, NUDC, ORC1, ORC2, ORC3, ORC4, ORC5, ORC6, PLK1, PLRG1, POMP, PPP2R3B, PRPF8, PSKH1, PSMA1, PSMA2, PSMA3, PSMA4, PSMA5, PSMA6, PSMA7, PSMB1, PSMB2, PSMB3, PSMB4, PSMB5, PSMB6, PSMB7, PTPA, RPS4X, SCNM1, SERPINB2, SUPT16H, ZFP91, ZNF227, ZNF410, ZNF622
Column: pone.0078919.s003.xlsx-modules_union_2_datasets-Unnamed_15

Paper: PMC3827084 (part 5 of 8)
